Paper: PMC10284689
Source: Rummagene, which extracts columns of genes from supplementary tables. Genes are given as human symbols even where the study used another organism, and not in the table's order.

Column: 41586_2023_6142_MOESM16_ESM.xlsx-Fig_6b-Gene
Genes (5): TOMM7, SDHA, ATP5F1A, COX4I1, COXFA4

Column: 41586_2023_6142_MOESM6_ESM.xlsx-Supplementary_Table_3-Protein
Caption: and HSPA1B during GTPP treatment (Fig. 2d–f, Extended Data Fig. 5a,b and Supplementary Table **3**)  DNAJA1 interaction proteomics upon GTPP treatment
Genes (275): YWHAZ, H1-5, SRSF10, DBT, HNRNPK, RPL7A, RPL28, EMD, DNAJA2, CAVIN1, DLD, EXOC3, HNRNPH3, GAPDH, HSPD1, RACK1, HNRNPH2, PDHB, RPS15A, PHB2, HNRNPR, VIM, SNRPD3, SEC61A2, SF3B1, ELAVL1, ZNF157, TBC1D10C, DNAJA3, AGL, RPL21, LRRTM2, DHX9, NUMA1, FUBP1, PLEC, HSPE1, PABPN1, ALYREF, RBBP4, RPL3, OGDH, GYS1, KRT18, LMNB1, DDX5, NONO, RPL19, SLC41A3, RPS8, STBD1, CAPZA1, PABPC4, CPS1, NUDT21, RPS23, LSG1, SAP18, LSM12, RPL10A, YARS2, TRAP1, RPL24, GNL3, RPL9, SNRPD1, PYCR1, ZCCHC17, TAGLN2, ENO1, HNRNPM, EIF3B, SF3B3, SSRP1, CERS5, RPL37A, MATR3, TUFM, RPS14, RPL12, G3BP2, BCKDHB, FLNB, NUCLEOLIN, RALY, RPL17, RPS25, RBM3, HNRNPA3, EEF1G, MSI2, ACSF2, GALNT2, RPL23A, RPS17, C5, VCP, HNRNPDL, RPL6, PTBP1, PLD1, EIF3I, TEX2, TUBB8, RPL30, PRR11, HNRNPAB, SF3B2, KYAT1, ILF3, DNAJA1, PKM, KHDRBS1, EFHD2, HNRNPU, SLC7A5, BAG2, SEPTIN11, ACTN4, RBM39, ALDH18A1, PAPSS1, RPS13, YWHAE, BASP1, RPL11, PGAM5, ATP5F1B, RPS28, RPS12, GAR1, TMEM59, MYH9, CKAP4, EFTUD2, PPA2, PON1, FUBP3, DDX25, SPTAN1, SRSF7, GMIP, SRSF3, FLOT2, RUVBL1, RPL18A, DLST, DDX21, SYNCRIP, RPS3A, XPOT, SEPTIN9, HSPB1, AHNAK, RPL27A, LRRC59, RPS3, SNRNP70, PCBP2, ILF2, RPS24, RPL36, CAPZB, HNRNPA2B1, EIF4A3, SNRPB2, MYL9, FBL, SEPTIN7, GIGYF2, PDIA3, TRA2B, NOP2, SREK1IP1, U2AF1, DDX1, RPL22, HSP90AA1, RPL7, CPSF7, HSPA8, UPF1, RPL23, CBX3, TOP1, TKT, HSD17B10, FLNA, FLOT1, TPM3, PPIE, H4C1, RPL15, HNRNPL, RBM10, RSL1D1, EEF1D, RPLP1, C1QBP, NCOA5, PPIA, HNRNPUL2, OR6K6, ATP5F1A, HNRNPD, PSIP1, RPS7, CFL1, RPL18, KHSRP, RPS6, RPS19, RPLP2, DDX17, HNRNPF, NPM1, PRDX4, HSPA9, SRSF1, ANAPC1, CPSF6, RP9, RPL14, RPL8, HSP90AB1, SDHA, DHX15, YBX1, EIF3G, SERBP1, RPL4, EPPK1, MAP7, XRCC6, RPS16, H3C15, FXR1, SRRM1, IQGAP1, EIF4A1, NUP155, RPL13, LRPPRC, SLC25A6, ACTN1, RPS18, BCKDHA, DCD, HNRNPH1, SNRPC, RPS2, CSRP1, HSPA5, LMNA, PRPF8, RUVBL2, CLTC, MYL6, MACROH2A1, PRPF19, RAN, SNRPD2, TTLL11, SNRNP200, NOL8, HNRNPUL1, HNRNPA0, G3BP1, SFPQ, SPTBN1, CAPRIN1, RPL32, EPHB1, EEF1B2, SLC3A2

Column: 41586_2023_6142_MOESM1_ESM.pdf-0-Target_gene
Caption: points represent significantly changed cysteine side chains (P ≤ 0.05, fold change (FC) > **1**  This file contains Supplementary Figs. 1–3 and Table 4
Genes (16): SDHA, HSPA1A, ATF5, ATF4, DNAJB1, HSPA9, TRIB3, DDIT3, HSPE1, HSPD1, CHAC1, NRF1, DNAJA2, COXFA4, UQCRC2, LONP1
